Paper: PMC10542610
Source: Rummagene, which extracts columns of genes from supplementary tables. Genes are given as human symbols even where the study used another organism, and not in the table's order.

Column: CLT2-13-e12293-s002.xlsx-Supplemental_Table_2a-Differentially_expressed_genes_P_0_05_following_muPAR_overexpression
Caption: sub‐set (n = 33 asthma; n = 18 controls) used for transcriptomic analysis (Table **S1**)  Table S2  Click here for additional data file
Genes (568): KCNMA1, PRDM15, RCC1L, LMBR1L, ENAH, ZNF154, DNASE1L1, LARGE2, MYO7A, ARAP3, NPM2, AGER, ATOSB, H2BC15, SLC30A1, THEM4, SMIM5, NDUFB8, AMIGO1, NDUFAF6, MEST, EOMES, PWP2, SPNS2, IL1R2, SLC13A5, GPS2, NTRK1, SIPA1L2, UCKL1, FAF2, SUGCT, MTRF1, MTERF1, CDK4, ANKRD13B, CFAP53, CDK14, ARHGAP30, KCP, MYCT1, NIPSNAP3B, GBP6, SERPINE1, SIPA1, CDIP1, FOCAD, NUTM2A, TNFRSF13C, HDDC3, HGSNAT, BPGM, MFAP3L, PLPP2, SEMA7A, TPRG1, RNFT2, HS6ST3, SDHAF4, INPP5D, WNT5A, MFNG, VAV1, GOLGA8B, RALGPS1, CDKL3, USP51, IFNB1, PTN, ID2, ADGRF4, PLXNA4, MKRN2OS, CTNS, H4C1, C6orf58, RBM6, LGALS9B, SLC16A12, TOMM40, LCK, KDM8, RRS1, NOG, WDPCP, PLCD1, B3GNT3, SYTL2, LEF1, RADX, H3C10, NLRP1, KCTD6, DDX28, DIXDC1, ANO8, ACTR3C, SMIM3, CHD3, ZNF692, ARL17B, BDNF, TPP1, ITGA6, YJU2, SERPINI1, ZNF22, CYFIP2, TM7SF3, ALKBH1, TIMM23B, CCDC69, SUSD1, EMP2, ZNF2, CHSY3, KIF13B, CYP27B1, RGS11, RTL9, ETV2, OTUB2, GCAT, H4C16, ZNF69, SULF2, HMGN5, INPP5J, EGFL8, GPR157, STYK1, PMEPA1, NCBP2AS2, TMEM240, SLC8A2, KITLG, C19orf73, ADAMTS17, NDUFAF4, SOCS1, ABHD17B, SMIM10, ADGRB1, BCAP29, CIMIP2B, LRRC37A, SLC4A3, CDK5R1, GPR153, INPP5K, CCDC116, USP40, CYRIA, CSRP1, TLE2, HRH1, CCDC152, FLNC, SPRY1, ZC3H10, CITED2, ZNF185, MSH5, MSS51, ZNF774, BTBD19, SLC47A2, EPHB2, NCOR2, CYP1A1, SCG5, KLHDC9, MMP10, DPP9, ZMAT3, FTCDNL1, SMIM10L2A, DENND6B, SERPINH1, CNFN, RASGRF2, CUX2, TRIM9, SPEF2, OOEP, TLCD4, FAM110C, MYC, ZNF596, NIPSNAP3A, NDUFV3, XRRA1, MRPL38, BBS5, NRG4, FAM81A, ACE, PHKA2, KANK2, MN1, BRME1, SLC39A8, ASCL2, MIX23, ZNF572, TRPV3, FANK1, DNAH2, NHERF2, LASP1NB, MRPL11, LGALS9C, RBKS, COL7A1, LRRC17, PCDHGC5, FAM222A, H2BC26, XPA, CNBP, CSAD, C7orf57, GIPR, NDUFAF3, RBMS3, NAT14, ASRGL1, KANK3, SLC29A4, G6PC3, HYPK, DAPK1, SERPINE2, EBPL, IL18R1, UBXN10, AP3M2, TGFBI, NADSYN1, TMEM216, PLB1, MYO5A, WNT2B, CCDC85B, KANK4, LGALS9, PCDH9, ABCA1, CYTH2, TRPA1, ZXDB, ZNF567, APOD, RFLNB, KPNA7, ZNF404, SLC27A5, BRICD5, TFR2, NPIPB11, BCL2L2-PABPN1, SYP, FOXN1, RAB17, HAAO, GRAMD1B, KCNN4, PSMD9, BMP6, DCUN1D2, PRSS3, GPATCH4, FLOT1, TMEM231, SDCBP2, ABTB1, C3orf62, IMMP1L, SMURF1, CST6, ZNF814, IL6R, FOXP3, DEGS2, ALG11, MYEF2, P3H3, GPC3, ZNF91, IRX2, GLIPR2, OLAH, PARD3B, KATNB1, SRRD, IGSF10, PDZK1, ALDH1A1, AARSD1, UQCC3, MT1E, DGCR6L, BAHD1, TRPT1, NEK10, DQX1, HCST, TSPAN2, LAMC2, MT2A, MAGEF1, ITGA2, NACAD, FERMT1, TIGD4, RRAGB, ARMH4, MPV17L2, APOC1, BMF, PHOSPHO2, LTBP2, SCRIB, FABP6, STX1A, CBX6, ETFDH, OSCP1, SLC11A1, INPP5B, ITGB6, PLEKHO2, TRIM11, ZNF620, ANAPC10, P4HA3, MTMR12, TRIM61, TTLL1, MORC4, PLAUR, USP43, SERPINB10, STK33, RINL, ZGLP1, RAMP1, XPC, BMP1, TMEM39B, HECW2, LRRC71, IL13RA1, INHA, HSD11B1, DLL4, SEMA6C, MAMDC4, ZNF595, RAB3B, KCTD21, SRD5A3, RHCE, GSDMA, HIP1, GPAT3, CD302, TMEM92, TEKTIP1, TMEM205, ANKRD36C, KCTD14, TICAM2, ZCCHC24, CABLES1, DDB2, TNNI2, LPAR6, PIK3CB, KRT15, LACTB2, CHRM3, SLC39A10, IL12RB1, ACADL, CHGB, CDH24, ZNF385D, ARHGEF4, ZFP57, FOLR1, TBXA2R, STAT4, ACSL5, TTLL3, GDPD3, L3MBTL2, KLK6, CUBN, YPEL3, RGS18, LYG1, MBOAT2, SLC16A7, TPM1, PIP5KL1, FAM171B, DUSP9, TUSC1, ZNF430, H2AC11, FN3K, BOLA3, P2RX6, CD200, ULK1, KIF26A, SYCP2, NEFL, IL11, ZNF724, RIOX1, NR2F1, REPS2, H4C3, BAIAP2L1, PLIN4, ESRRG, IL33R, AEBP2, ZNF214, NEURL1, DNAAF2, PRMT1, RASA3, SPATC1L, HTRA4, FGFBP3, ADAMTS15, WBP1, PIK3CD, FAM149A, SDHAF3, TBP, TP53INP1, SCNN1D, THBS4, MARF1, HSPA6, TGM4, ZNF16, RNF138, ECM1, WNT9A, SNIP1, VWA5A, PLCD3, ATG16L2, IFT172, JAG1, H2BC13, FZD3, C10orf143, MLF1, LRRC43, ROBO4, TTLL11, MPZL2, CCDC17, INCA1, SOX30, CASZ1, SPTBN4, CCT6B, GPR68, NBEA, ACSS3, SUPT3H, TMEM53, GPR19, UQCC4, MAPK8, METTL18, GARIN1A, CCDC157, DDX39B, H2AC25, LIME1, THRAP3, BRSK1, CYP27C1, TMEM81, ANO4, UNC13D, TEX9, NFATC2IP, SLC25A18, AQP6, CNIH3, MMP9, UGT8, DMC1, PAPLN, ALS2CL, ATP2A3, SPATA24, FAM193B, DNAJB2, INPP5A, TMC7, MYH15, SCARF1, QPRT, TMEM184A, RPS6KA5, FOXL1, TNFRSF10B, TNFRSF25, IFNL1, KBTBD8, UQCC6, PALMD, MT1M, TECPR1, HMCES, CAPN14, ADAM19, PLCH2, DDIT4L, SYS1, ITFG2, HLA-DOB, PAM16, DNAJB5, LZTR1, MVB12B, CEBPD, ZNHIT6, PRICKLE4, MT1F, ASAP2, PACRGL, ZNF565, GAS1, CCDC28B, RNF43, CFAP299, DHX32, MYOM3, SLCO4C1, IFNL3, LYPD6, SERAC1, MYCBPAP, DHRS11, SNX15, SLC23A2, CNKSR3, ZNF221, CARD11, MOB3C, FOLH1, VASN, CCDC181, CORO6, LAT2, FLVCR2, CAPNS2

Column: CLT2-13-e12293-s002.xlsx-Supplemental_Table_2b-Differentially_expressed_genes_P_0_05_following_scuPAR_overexpression
Caption: sub‐set (n = 33 asthma; n = 18 controls) used for transcriptomic analysis (Table **S1**)  Table S2  Click here for additional data file
Genes (293): NR4A2, ZNF84, GSTM4, EEF2KMT, C19orf73, CD46, ARL16, P3H2, FMO4, ANTXR2, TCF7L2, HAAO, TIMP3, FANK1, ADRB1, SLC25A22, SAXO2, GJC2, RNF103, KCTD21, FZD2, ZNF408, PHF13, C6orf163, RPH3AL, DPY19L3, MSX2, MT-ND6, ARB2A, FOLH1, DENND6B, CTSK, SLC11A1, PRDM10, MT-CO3, FGF1, MATCAP2, ASPHD2, QPRT, SPACDR, KLF12, SLC17A5, CHST1, PTCH1, THBS2, PBX3, IL33R, RIBC1, ZNF20, FAF2, CDK19, TADA2A, MYC, PIK3C2G, ID1, DHRS12, TTC7B, APOL1, TMEM220, ATL1, TSPYL5, ANKRD1, RPS17, ALKBH2, SLX9, HTRA4, PCYT1B, ABCA13, POLRMT, FMNL3, CDYL2, SLC16A6, SACK1C, PLA2G4C, ZSCAN5A, TSPYL2, CASD1, H4C8, NALF2, FIBCD1, CCR10, CNTNAP3, HAP1, PPP1R35, B4GALT6, MT-ND4L, CLDN16, CCDC157, DLG1, COCH, WDR11, ULBP2, CLTRN, CCDC159, NEDD4L, MAP3K8, NTNG1, SNX18, H2BC21, OSR2, CCDC142, ISL2, TRPA1, TRABD2B, YPEL2, NELFA, MT-CYB, STYK1, KATNAL2, SEMA5B, HYAL3, GLB1L2, AGR2, CPT1C, ROBO2, TNFRSF19, GBP2, RCN3, MISFA, CDC42SE2, RGS4, NMT2, TNF, TMEM169, ITGB7, LIF, ADGRB1, BTBD7, ANO9, SUMF1, SLC25A14, IFNE, TMEM60, IL6R, NGF, ARMH4, ACE, ITSN1, KIF3A, CRYL1, PTCD1, ADORA2B, SUN3, ALKBH8, BDNF, SLC41A2, OVCH2, MT-ND1, DNAJC12, C16orf95, NOP16, CADM2, CHAC1, SDK1, RND2, C1orf35, SLC66A3, YDJC, ADGRA2, ZNF439, LIME1, SESTD1, TULP3, IRX2, ZGPAT, HSPA1L, SYCE1L, CIDEA, ATAD3A, DKC1, TREM1, FAM151B, CHPT1, CADM4, DUSP10, IGFBP3, ALCAM, SLC19A1, ZMAT3, C2CD4C, PLAUR, PRKCA, SDHAF1, PRSS53, SHTN1, EGFLAM, TMEM129, CD6, GREP1, EPB41L4A, PLEKHA7, MAP3K7, PWP2, MRPL12, WSB1, GPR137B, KRT6C, FYN, C3orf62, PGLYRP3, GCSH, C12orf43, BRICD5, MSRB1, ATP6V1E2, MT-ND2, CXXC5, MT-CO1, ANKLE2, INSR, SLC16A5, GPC3, TMEM52, CDH26, FERMT3, KATNAL1, INCA1, NPR2, ADAMTS3, MCOLN2, POLR2D, ZBTB20, FADS1, RBM6, PROS1, LTB, MC1R, LRRC71, PTX3, UXS1, ABO, GALNT13, SMKR1, COBL, ST8SIA6, CAPN12, ZNF417, RASD1, PLCXD2, HPDL, BBS9, UBE2QL1, C1orf53, GGA1, SLC47A1, TMPRSS11D, TEX14, TAF3, HLA-DOB, GUCY1B1, PPARA, IL32, SOCS4, CFAP299, CFAP44, MRPL38, SPAG17, EPM2A, IMPA2, ATP6V1B2, EML1, LDHD, GARIN1A, FAM174B, KLHDC4, KCNIP2, C6orf132, ZBTB2, PDZD2, ATP8B3, POU5F1, KIAA1958, CXCL6, MT-CO2, TBL1Y, RAB40B, LCK, PREPL, POFUT2, BACC1, SEMA3C, H1-4, FAM229B, OIP5, POLR3E, DUSP18, ELFN1, SURF6, MERTK, PTGER4, WDR43, CTU1, MT-ATP6

Column: CLT2-13-e12293-s002.xlsx-Supplemental_Table_2c-Differentially_expressed_genes_P_0_05_following_ssuPAR_overexpression
Caption: sub‐set (n = 33 asthma; n = 18 controls) used for transcriptomic analysis (Table **S1**)  Table S2  Click here for additional data file
Genes (313): RBP7, MT-ND2, FLACC1, FUT6, CCNO, LCK, PLAUR, DDX28, HPDL, USP51, HYPK, H2BC17, KIF5A, NXNL2, MSS51, NFKBID, SLC27A6, PSMD9, OTUD3, FAM228A, PADI2, IFNB1, GABARAP, SUPT4H1, ZNF649, P4HA3, PLPP3, NKX2-1, MRPL38, TMEM240, METTL18, MTRF1, LTBP4, TMLHE, PIH1D2, SPRR1A, NES, SOX30, ST6GALNAC6, ZNF425, ZNF543, BAG1, SNCB, PPM1D, BTBD19, SPTBN4, DQX1, UAP1L1, PRICKLE4, CARD6, MYO7A, TRABD2B, SLC35D2, YPEL3, CYP4F2, LRRIQ1, IL33R, TLE6, ELAC1, SIRT7, TRPT1, RTL9, RIOX2, UCKL1, TMEM132B, PTGFR, TRIM21, SHC2, NOP14, ANKRD7, ZNF599, C1orf35, VGLL1, MTHFS, PHAX, NMD3, SERPINB3, ZNF253, FGFBP3, ZNF669, IFNL3, MT-CO1, H2BC18, ZNF225, SPPL2B, LPAR6, TMEM88, SLC35E2B, IQCK, DEPDC4, MIX23, PSTPIP1, MT-ND1, GPATCH4, FMO5, ZNF254, RTEL1, SP140L, DRP2, MIB2, MYC, CYFIP2, CD70, NPDC1, PWP2, ATRIP, LIME1, NOL10, FN3K, MT-ND6, CES4A, STX1A, ZNF544, GUCY1B1, C5orf63, TLE2, EFCAB5, ZNF345, NUP54, CYP4F3, LVRN, MT-ND4L, BMF, PHPT1, MT-CO3, RPEL1, PTRH2, PBLD, NOTCH4, DNTTIP2, SHC4, EGFL8, FAM89B, TRIM3, ADM5, NLGN4X, XPA, BRICD5, TRIP4, OSR2, RND2, DLL4, ANO8, PDCD1LG2, ATG16L2, POPDC2, DERL3, AGR2, TEK, RNF32, FZD9, MT-CO2, SPATA25, BRME1, PLXND1, RPAP2, ASPRV1, ROBO2, MT-CYB, FTCDNL1, SLC25A18, SNX15, ATP8A1, SPATA32, RUNX2, ATP10B, MT-ATP6, SKIDA1, FCHO1, IL12RB1, ZNF814, SNX29, CES3, UTP14A, FOLR1, ZNF420, ZNF680, ROM1, LRRC37A, PUM3, CD6, ZNF586, PRR22, CCR3, MT-ND5, FAM193B, ZNF221, PABPC1L, PCDH9, FOLH1, C9orf43, CLCN2, CDK5RAP3, DBNDD2, ZNF891, DUSP2, ZNF613, EPM2A, UCP3, AJM1, ANKRD39, DKC1, KATNAL2, APOC1, DMBT1, SETSIP, SLC29A4, SGSM3, GPR143, VEPH1, NPM2, POU5F1, DNMT3B, IL6R, HSPA6, RGPD3, ST7L, RGS18, SCNN1D, LRRC69, CRYGS, SMIM29, ZNF692, ARMC12, CHRM3, BBS1, SAA2, CFAP144, SLC23A3, TTLL3, BCL2L10, LASP1NB, ROBO3, HSPA5, CTNNBL1, PGLYRP3, ANKRD35, KIF13B, PMP22, DUOXA2, ZDHHC2, TEX14, DNAH6, S100A13, COL7A1, ZCCHC24, KLC1, IFNL1, FERMT3, TRPC4, CIMIP2B, PPM1N, PDIA4, HCAR3, AATF, CCDC102B, BTBD16, SFR1, TMEM61, SUPT3H, PLAC8L1, JMJD7, KIAA1958, RALGDS, QPRT, SLC22A31, RIMS1, PLAC8, MPHOSPH10, STRC, RUNDC3A, BAHD1, SPRY1, CDK3, MT-ND4, TRAPPC5, TMEM106A, ZNF559, H4C16, HAAO, PCDHGC5, MAMDC4, SLC11A1, KPNA7, IFNL2, NCCRP1, TEKTIP1, PCOLCE2, KBTBD8, RHCE, FRMD3, ABHD16A, NRG4, LDHD, LGALS9C, DMAC2L, ASGR1, TUBB3, DPH6, DNAAF2, TRMT9B, CARMIL2, MYCT1, CRELD2, CPT1B, CORO6, ITFG2, SERF1B, TREM1, RGS11, ZNF17, ARL14EP, SPACA9

Column: CLT2-13-e12293-s002.xlsx-Supplemental_Table_2d-22_common_elements_in_muPAR_suPAR_and_ssuPAR_excluding_PLAUR
Caption: sub‐set (n = 33 asthma; n = 18 controls) used for transcriptomic analysis (Table **S1**)  Table S2  Click here for additional data file
Genes (13): BRICD5, LIME1, IL6R, SLC11A1, PLAUR, FOLH1, HAAO, MYC, H3C3, MRPL38, LCK, QPRT, PWP2

Column: CLT2-13-e12293-s002.xlsx-Supplemental_Table_2e-Differentially_expressed_genes_P_0_05_across_two_or_more_uPAR_isoforms_excluding_those_in_Supplemental_Table_3a
Caption: sub‐set (n = 33 asthma; n = 18 controls) used for transcriptomic analysis (Table **S1**)  Table S2  Click here for additional data file
Genes (16): CFAP299, DENND6B, GARIN1A, TRPA1, ARMH4, FAF2, RBM6, HTRA4, LRRC71, ADGRB1, STYK1, ZMAT3, INCA1, KCTD21, FANK1, C3orf62

Column: CLT2-13-e12293-s002.xlsx-Supplemental_Table_2e-Unnamed_1
Caption: sub‐set (n = 33 asthma; n = 18 controls) used for transcriptomic analysis (Table **S1**)  Table S2  Click here for additional data file
Genes (52): BAHD1, DLL4, EGFL8, KPNA7, PRICKLE4, HSPA6, SUPT3H, KIF13B, RGS11, MAMDC4, NPM2, P4HA3, TTLL3, COL7A1, MYO7A, SOX30, ANO8, LGALS9C, ATG16L2, MTRF1, FTCDNL1, RGS18, SNX15, CYFIP2, BRME1, YPEL3, PSMD9, STX1A, MSS51, CORO6, TEKTIP1, MYCT1, BTBD19, SCNN1D, BMF, SPTBN4, TMEM240, CHRM3, ZNF692, HYPK, UCKL1, FAM193B, DQX1, RHCE, SLC29A4, TLE2, ZCCHC24, LASP1NB, PCDHGC5, FN3K, IL12RB1, TRPT1

Column: CLT2-13-e12293-s002.xlsx-Supplemental_Table_2e-Unnamed_4
Caption: sub‐set (n = 33 asthma; n = 18 controls) used for transcriptomic analysis (Table **S1**)  Table S2  Click here for additional data file
Genes (26): IFNL1, PCDH9, KBTBD8, USP51, ITFG2, DNAAF2, LPAR6, SPRY1, APOC1, XPA, GPATCH4, ZNF221, IFNL3, SLC25A18, CIMIP2B, ZNF814, RTL9, METTL18, LRRC37A, IFNB1, FOLR1, DDX28, H4C16, NRG4, MIX23, FGFBP3

Column: CLT2-13-e12293-s002.xlsx-Supplemental_Table_2e-Unnamed_5
Caption: sub‐set (n = 33 asthma; n = 18 controls) used for transcriptomic analysis (Table **S1**)  Table S2  Click here for additional data file
Genes (16): MT-CYB, MT-CO2, HPDL, MT-CO3, MT-CO1, PGLYRP3, DKC1, OSR2, MT-ATP6, MT-ND1, MT-ND4L, EPM2A, C1orf35, MT-ND2, MT-ND6, GUCY1B1
